Gene lists read by software from the paper's tables and supplementary files (Rummagene). Names were converted to human gene symbols, whatever the organism studied; row order is not kept.

Genes (5): CLIC1, BAG6, PRB3, C6orf47, GPANK1
Column: pone.0360658.s001.xlsx-02_Topics_Coding-Unnamed_7

Paper: PMC13652266
